Source: Rummagene, which extracts columns of genes from supplementary tables. Genes are given as human symbols even where the study used another organism, and not in the table's order.

Genes (6): CYP2E1, EPHX1, GSTM1, GSTT1, MPO, NQO1
Column: v1.xml-Table_1-Gene; v1.xml-Table_3-Gene; v1.xml-Table_5a-Acute_Symptoms; v1.xml-Table_5b-Gene_Polymorphism

Paper: PMC11840859
